Paper: PMC8753909
Gene lists read by software from the paper's tables and supplementary files (Rummagene). Names were converted to human gene symbols, whatever the organism studied; row order is not kept.

Column: 12916_2021_2198_MOESM2_ESM.xlsx-STable2-Unnamed_3
Caption: lifestyle risk factors: excessive or limited alcohol intake (more or less than 1 to **2**)  Additional file 2: Tables S1-S5. Table S1. – [Characteristics of participants in MGB Biobank]. Table S2. – [97 BMI SNP associations with BMI (in kg/m2) in MGB Biobank]. Table S3. – [Associations of obesity PRS per SD with obesity lifestyle risk index and risk factors]. Table S4. – [Cross-sectional PheWAS results for obesity PRS in all patients in the MGB Biobank]. Table S5. – [phenome-wide interactions between obesity PRS and obesity lifestyle risk index on disease]
Genes (87): HNF4G EHBP1 ETV5 PTBP2 POC5 USP37 GNAT2 STXBP6 MAP2K5 TLR4 PRKD1 TAL1 RARB ETS2 IFNGR1 TMEM18 LMX1B ILRUN ERBB4 NRXN3 PGPEP1 TFAP2B BDNF SLC39A8 NAV1 INO80E EPB41L4B AGBL4 LRP1B QPCTL SBK1 FHIT ELAVL4 SCARB2 GBE1 OLFM4 BCDIN3D CBLN1 ZC3H4 ZBTB10 ASB4 CLIP1 NEGR1 GRID1 HIP1 LINGO2 ADCY3 CREB1 CADM1 SMG6 TCF7L2 MC4R RPTOR FUBP1 SEC16B MTIF3 FOXO3 NT5C2 TOMM40 FPGT-TNNI3K TRIM66 CCDC171 ATP2A1 HSD17B12 MTCH2 RASA2 HHIP NLRC3 DMXL2 GRP FTO CADM2 GPRC5B CALCR PRKN ZFP64 GNPDA2 HIF1AN KAT8 RABEP1 RMC1 RALYL KCTD15 FIGN GALNT10 KCNK3 UBE2E3
